Paper: PMC10962679
Source: Rummagene, which extracts columns of genes from supplementary tables. Genes are given as human symbols even where the study used another organism, and not in the table's order.

Column: CAC2-44-361-s001.docx-0-Gene
Genes (22): ADAM28, AMOTL2, ANKRD1, ANKZF1, CCN2, DPP4, GAPDH, LAMA4, LATS1, LATS2, MOB1A, MOB1B, MST1, MUC1, NAT10, NF2, SAV1, STK3, VEGFC, VEGFD, YAP1, YWHAE
